Source: Rummagene, which extracts columns of genes from supplementary tables. Genes are given as human symbols even where the study used another organism, and not in the table's order.

Genes (626): AANAT AARSD1 AASS ABCA5 ABCA6 ABCA8 ABCA9 ACACA ACAP1 ACE ACKR3 ACOXL ACTL6B ADAMTS18 ADAMTS6 ADAMTS7 ADAP2 ADCY1 ADGRV1 AGTR1 AHSP AIPL1 ALDH1A2 ALKAL1 ALKAL2 ALOX12B ALOX15 ALOX15B ALOXE3 ANKFN1 ANKRD34C ANO4 AP2B1 APPBP2 ARHGAP44 ARID3C ARMH4 ASAH2 ASGR2 ASIC2 ASPSCR1 ATF3 ATOH8 ATP1B2 ATP6V1C2 AUTS2 AVPR1B B4GALNT3 BAALC BAIAP3 BCAS3 BCL11A BHLHE41 BLMH BRINP3 BSPH1 BTBD17 C1QL1 C1QTNF1 C7orf33 CA10 CA4 CACNB4 CACNG1 CACNG4 CACNG5 CADM3 CALB1 CALCB CALCR CANT1 CAPN14 CARD14 CASP14 CBX1 CBX2 CCDC42 CCDC43 CCKBR CCL1 CCL11 CCL13 CCL14 CCL15 CCL16 CCL18 CCL23 CCL3 CCL4 CCL7 CCL8 CCM2L CCND2 CCR7 CCT6B CD22 CD300E CD300LB CD300LD CD300LF CD79B CDK6 CDKN1C CDO1 CEACAM5 CELF2 CELF6 CEMIP CEP112 CHAT CHRNA2 CHRNA3 CHRNA7 CHST1 CHST8 CLIC6 CLUL1 CLXN CNFN CNTN4 COL15A1 COL1A1 COL2A1 CORO2B CPED1 CREB5 CREG2 CRISPLD1 CRLF1 CSH2 CT55 CYP26B1 CYP27B1 CYP2E1 CYS1 DBH DBX1 DDX52 DGKG DHRS13 DHX40 DIRAS2 DLC1 DLGAP2 DLX3 DLX4 DLX6 DMKN DMRTA1 DNAH11 DNAH2 DNAH9 DNAI2 DPH1 DPP10 DPYSL3 DRD3 DUSP3 DYNLL2 EBF2 EFCAB3 EFEMP1 EFNA3 EFNB3 EGFLAM EIF4E3 ELAC2 EML5 EML6 ENPP7 EPHA4 EPHA6 EPN3 EPOP EPPIN ERICH1 ESR1 ESRRG FADS6 FAM117A FAM120B FAM171A2 FAM174B FAM20A FAM47E FAM78B FBXO39 FGF10 FGF14 FGF23 FGF9 FIGLA FLRT2 FLT1 FN3K FN3KRP FOLR2 FOSB FOXI3 FOXP2 FRMPD2 FSTL4 FXYD7 GADL1 GALNT9 GALR2 GAS7 GBX1 GCGR GFAP GFRA1 GH2 GLDN GOLGA6L6 GOLGA8A GPATCH2L GPR158 GPR179 GRB2 GREB1 GRIN2C GRM3 GRM8 GSDMA GSX2 GUCY2D H3-3B HAND1 HAP1 HCN4 HDAC5 HEATR9 HECW1 HEMGN HES7 HEY1 HEY2 HK2 HLF HOXB9 HPSE2 HRK HS3ST3A1 HS3ST3B1 HTR7 ICAM2 IGDCC3 IGDCC4 IGF2 IGFL4 IKZF1 IKZF3 IL22 IL5RA ILDR2 INSM1 ISOC1 ITGA8 ITGB3 JPH1 KAT7 KCNAB1 KCNAB3 KCNB2 KCNH4 KCNH5 KCNH6 KCNJ10 KCNJ16 KCNJ2 KCNJ3 KCNK12 KCNK3 KCNN3 KHDRBS3 KIF19 KIF26A KIF26B KIF2B KL KLF14 KLK1 KLK11 KPNA2 KRT16 KRT222 KRT25 KRT26 KRT27 KRT31 KRT32 KRT33A KRT33B KRT34 KRT35 KRT38 KRT39 KRT40 KRT9 KRTAP1-5 KRTAP10-11 KRTAP3-1 KRTAP4-1 KRTAP4-3 KRTAP4-5 KRTAP4-9 KRTAP5-10 KRTAP5-2 KRTAP9-3 KRTAP9-4 KRTAP9-9 LCE1D LCN9 LGR5 LHFPL6 LHX1 LHX2 LHX6 LIMS2 LOC728392 LPO LRCH2 LRP2 LRRC75A LRRCC1 LRRTM3 LSAMP LYPD4 LYPD6 LYPD6B LYSMD2 LYZL6 MAN1A1 MAP2K3 MAP2K4 MCC MCTP1 MCTP2 MECOM MED9 MEF2C MEIOC METRNL MINAR1 MKX MME MMP28 MOS MPHOSPH6 MPO MPP2 MS4A3 MYADML2 MYBPC2 MYCBPAP MYH1 MYH10 MYH13 MYH2 MYH4 MYL4 MYO10 MYO1D MYOCD MYRIP NACA2 NATD1 NCKAP1L NECAB1 NELL1 NELL2 NEO1 NETO1 NEURL1 NEUROD1 NEUROD2 NEUROG2 NGFR NIBAN1 NID1 NKX2-1 NKX6-1 NLGN2 NMUR1 NOG NOS2 NOTUM NPPC NPTX1 NRG1 NRIP3 NTF3 NTN1 NTSR2 NXPH3 NXPH4 ODF4 OR11G2 OR1A1 OR1A2 OR1D2 OR1D5 OR1E1 OR1G1 OR2Y1 OR3A1 OR3A2 OR3A3 OR4D1 OR4D10 OR4D2 OR4F21 OR4K1 OR4K5 OR4M2 OR51B4 OTOP2 OTOP3 P2RY1 PAK1 PALM2AKAP2 PARM1 PCTP PDE1B PDE2A PHOSPHO1 PIAS3 PIK3R5 PIK3R6 PIMREG PIPOX PITPNA PITPNM3 PKIA PLCL1 PLPPR1 PLXNA4 PNPO POLE POU2F2 PPFIA2 PPM1E PPP4R4 PRCD PRLR PROK2 PROX1 PRR29 PSMD11 PSMD3 PTGER3 PTN PTPRB RAB11FIP4 RAB37 RAB40B RABEP1 RAMP2 RAP1GAP2 RDM1 RGMA RGS6 RGS7 RGS9 RHBDL3 RNF222 RORA RP1L1 RPL38 RPRML RSAD2 RSPO4 RTN4RL1 RUNDC3A RUNDC3B RUNX1 RXRG RYR1 RYR3 S1PR1 SAA4 SACK1G SAMD14 SCN1B SCN4A SCPEP1 SDF2 SDK1 SDK2 SEC14L1 SEMA5B SEZ6 SGCZ SHANK1 SHH SHISA3 SHISA6 SKAP1 SLC12A5 SLC13A2 SLC13A5 SLC17A7 SLC1A3 SLC22A9 SLC26A4 SLC2A4 SLC43A2 SLC52A1 SLC5A10 SLC60A1 SLC6A1 SLC6A20 SLC6A4 SLC8A3 SLFN11 SLFN12 SLFN13 SLFN14 SLFN5 SLITRK3 SMARCA2 SMARCD2 SMTNL2 SNRPB2 SNTB1 SNTG2 SORBS2 SORCS2 SOX9 SP6 SPACA3 SPAG5 SPATA22 SPATA31H1 SPDYE4 SPHK1 SPINK1 SPNS2 SPTSSB SRCIN1 SRD5A2 SRRM4 SSTR2 ST3GAL6 ST6GALNAC2 ST8SIA2 ST8SIA6 STAC2 STAT5A STK32A STRIP2 STUM SYBU SYNDIG1L SYPL2 SYT10 SYT2 TAAR6 TAC4 TAL1 TAS2R9 TBC1D3 TBX21 TBX5 TEKT1 TEKT3 TENM4 TEX2 TGFA TIMP3 TMED3 TMEM100 TMEM114 TMEM145 TMEM229A TMEM256 TMEM266 TMEM59L TMEM92 TMEM98 TMOD1 TNFRSF13B TNK1 TNRC6C TOM1L1 TPO TRABD2A TRARG1 TRMT10C TRPV3 TSLP TSPAN12 TSPOAP1 TTLL11 UBE2QL1 USH1G USP43 USP6 VAT1L VSTM2A WFDC2 WIPI1 WNK3 WNT16 WNT3A WNT9B WSCD1 XKR7 XYLT2 YPEL2 ZBTB16 ZEB2 ZFP3 ZNF214 ZNF287 ZNF30 ZNF324 ZNF385D ZNF462 ZNF512 ZNF594 ZNF595 ZNF624 ZNF780B ZNF830 ZNHIT3
Column: pone.0064954.s008.xls-DHMGs_list-Unnamed_7

Genes (2076): AAK1 AATF ABCA1 ABCC1 ABCC2 ABCC3 ABCD3 ABCG2 ABHD15 ABHD17B ABHD17C ABHD3 ABHD4 ABI2 ABLIM1 ACACA ACADVL ACAP2 ACAP3 ACBD5 ACBD6 ACOXL ACSM3 ACTB ACTG1 ACTMAP ACTN1 ACTN4 ACVR1B ADA ADAM10 ADAM17 ADAMTS15 ADAMTS19 ADAP1 ADGRA2 ADGRG1 ADGRG6 ADO ADORA2B ADPGK ADRA1B ADSS2 AFAP1 AFG3L2 AFTPH AGBL5 AGFG1 AGR2 AGTPBP1 AHCY AHNAK2 AHR AIDA AIFM2 AIMP1 AJUBA AK2 AKR1B1 AKR1B10 AKR1B15 AKR1C2 AKR1C3 ALCAM ALDH1A1 ALDH3A1 ALDH3A2 ALG2 ALKBH5 ALPK1 ALX1 AMIGO2 AMOTL2 AMPD3 ANG ANGPT1 ANK3 ANKMY2 ANKRA2 ANKRD11 ANKRD12 ANKRD13B ANKRD17 ANKRD18A ANKRD33B ANKRD52 ANP32A ANP32B ANTKMT ANTXRL ANXA1 ANXA13 ANXA2 ANXA2R ANXA4 AP1AR AP1G1 AP1S3 AP2B1 AP4S1 APLP1 APMAP APOOL APP APPBP2 AQP3 AR AREG ARF6 ARHGAP21 ARHGAP24 ARHGAP26 ARHGAP29 ARHGDIA ARHGEF1 ARHGEF10L ARHGEF2 ARHGEF26 ARHGEF28 ARHGEF3 ARHGEF39 ARHGEF7 ARID3A ARID5B ARIH1 ARL14 ARL3 ARL4A ARL4D ARL6IP1 ARMC5 ARMC7 ARMH3 ARRB2 ARRDC3 ARRDC4 ARSJ ASAH1 ASB4 ASCC1 ASIC2 ASPH ASTN2 ASXL1 ATAD2B ATF3 ATF7 ATG10 ATG12 ATL2 ATOH8 ATOSA ATOSB ATP10A ATP1B1 ATP2A3 ATP5MC1 ATP5MK ATP6V0A1 ATP6V1C2 ATP9A ATRN ATXN10 AURKB AXIN2 AXL B2M B4GALNT1 B4GALNT2 B4GALT1 B4GALT4 B4GALT5 B4GALT7 B9D1 BAG1 BAG2 BAHCC1 BAIAP2L2 BAX BAZ1A BAZ1B BBC3 BCAR3 BCL11B BCL2L1 BCL2L11 BCL2L12 BCL6 BCL9 BEAN1 BFAR BICC1 BICRA BID BLOC1S2 BLOC1S6 BLVRB BMAL2 BMF BMP4 BMPER BMPR1B BMPR2 BNIP2 BOLA3 BORCS6 BRCA1 BTBD1 BTBD3 BTBD7 BTG1 BTN3A3 C10orf95 C17orf58 C19orf12 C19orf33 C19orf73 C1orf116 C1orf174 C21orf58 C2orf76 C3 C5 C6orf62 CA11 CA12 CA8 CA9 CABLES1 CACNA1C CADM2 CALCR CALCRL CALD1 CALM2 CALM3 CAMTA2 CAND1 CAPNS1 CAPRIN2 CARD19 CARNMT1 CASC3 CASP8 CAST CASZ1 CAV1 CAVIN1 CAVIN2 CBLB CBR1 CBX4 CBX5 CCDC112 CCDC14 CCDC148 CCDC157 CCDC38 CCDC47 CCDC85A CCDC97 CCL20 CCN5 CCNB2 CCND2 CCNL1 CCNT2 CCPG1 CCR10 CCT4 CCT6B CD274 CD2AP CD44 CD46 CD55 CD59 CDA CDC123 CDC25B CDC27 CDC42BPA CDC42EP4 CDC42SE2 CDC50A CDC50B CDC6 CDC73 CDCA3 CDCA4 CDH1 CDH11 CDH17 CDK1 CDK17 CDK2AP1 CDK6 CDS1 CEBPB CEBPD CEBPZ CEMIP CENPA CENPL CENPN CENPV CEP112 CEP20 CEP72 CERT1 CES3 CFAP43 CFD CFH CFL2 CHAC1 CHCHD2 CHCHD4 CHD2 CHD3 CHD4 CHGB CHL1 CHML CHMP1A CHMP1B CHMP2A CHMP4B CHMP4C CHPF CHUK CIAO2A CIC CIPC CIRBP CITED2 CKAP2 CKLF CKS2 CLCN2 CLDN1 CLDN4 CLHC1 CLIC5 CLIC6 CLINT1 CLIP4 CLPX CMTM3 CMTM6 CMTM8 CNIH3 CNKSR2 CNKSR3 CNNM1 CNNM2 CNOT7 COA6 COASY COG2 COG7 COL11A1 COL1A1 COL27A1 COL4A4 COL4A5 COL5A1 COMMD5 COPB2 COPS5 COQ8A COQ8B COX11 COX16 COX20 COX5A COX6B1 COX7A2L COXFA4L3 CP CPD CPEB4 CPLANE1 CPN1 CPS1 CPSF6 CRABP1 CREB1 CRH CRIM1 CRK CRY1 CS CSAD CSF1 CSF3R CSGALNACT1 CSNK1A1 CSNK2A1 CST3 CTC1 CTDNEP1 CTDSP2 CTDSPL CTH CTIF CTPS1 CTSB CTSL CUL1 CUTC CUX1 CUX2 CXADR CXCL16 CXCL2 CXCL3 CXCL5 CXCR4 CXXC4 CYB5A CYB5B CYBRD1 CYC1 CYCS CYP1B1 CYP24A1 CYP26B1 CYP3A5 CYP4F11 CYP4F12 CYP4F3 CYP4V2 CYP51A1 DAB2 DACH1 DACT1 DAD1 DAPK1 DBP DCAF12 DCAF5 DCAF7 DCBLD2 DCK DCLRE1A DCUN1D2 DDHD1 DDIT3 DDIT4 DDRGK1 DDX42 DEDD2 DEPDC1B DERL1 DERL2 DESI2 DEXI DGKD DGLUCY DHRS1 DHRS3 DHRS7 DHX29 DHX33 DHX34 DIDO1 DIXDC1 DKK1 DLL4 DMRT3 DMXL2 DNA2 DNAAF2 DNAAF5 DNAAF9 DNAH11 DNAJA3 DNAJB6 DNAJC10 DNAJC12 DNAJC14 DNAJC27 DNAJC7 DNMBP DOC2B DOCK10 DPH1 DPM2 DPP8 DPY19L3 DPYSL2 DQX1 DRAXIN DRC8 DSTN DUSP1 DUSP10 DUSP4 DUSP5 DUSP6 DUT DVL2 DYRK1A E2F2 ECE1 ECH1 ECPAS ECT2 EDN1 EDN2 EEF1A1 EEF1A2 EEF1AKMT2 EEF1E1 EEF2 EEF2K EEIG1 EEPD1 EFCAB13 EFCAB5 EFNA3 EFNA5 EFR3A EFTUD2 EGFR EGLN1 EGLN3 EGR2 EHBP1 EID2B EIF2AK1 EIF2S2 EIF3A EIF3H EIF4A1 EIF4A2 EIF4B EIF4EBP1 EIF4G1 EIF4G3 EIF5 ELF1 ELF2 ELF3 ELMO1 ELOC ELOVL6 ELP1 EMC1 EMC9 EML4 EMX1 ENAH ENC1 ENO1 ENTPD7 EPAS1 EPB41L4A EPHA10 EPHA2 EPHA6 EPHB2 EPHX1 EPM2AIP1 EPOP ERBB2 ERBB3 ERBIN ERC2 ERCC8 EREG ERF ERH ERLEC1 ERMP1 ERN1 ERO1A ERP44 ERRFI1 ESAM ESR2 ESRP1 ESYT2 ETF1 ETHE1 ETV2 ETV3 ETV4 EVA1C EXD1 EXOC6B EXOC8 EXOSC2 EXOSC4 EXTL3 EYA4 EZH1 EZR F2RL2 F3 F5 FA2H FAABTP FAM120C FAM133B FAM13A FAM149A FAM177A1 FAM20A FAM8A1 FANCM FARP2 FASN FASTKD4 FBL FBN2 FBXL5 FBXO11 FBXO17 FBXO27 FBXO28 FBXO32 FBXO5 FEM1B FGA FGB FGD6 FGFR1 FGG FGL1 FHIP2A FIGN FILIP1 FKBP14 FKBP3 FLII FLNA FLRT2 FLRT3 FLVCR2 FMN1 FMNL1 FNBP1L FNDC3A FOS FOSL2 FOXA1 FOXA2 FOXB1 FOXC2 FOXJ3 FOXP1 FOXP2 FRAS1 FRMD3 FRMD6 FTL FUNDC2 FUT4 FXYD5 GADD45G GALNT18 GALNT2 GALNT3 GALNT4 GALNT9 GAPDH GBE1 GCC1 GCGR GCLC GCLM GCNT2 GCNT3 GDE1 GDF15 GDI2 GFI1 GFM2 GFPT1 GFRA1 GGA3 GLA GLCE GLG1 GLIS3 GLRX GLRX3 GLYR1 GMEB2 GNAI1 GNAQ GNG11 GNPAT GOLGA1 GOLGA4 GOLGA5 GOLGB1 GOLPH3 GOLT1A GORASP1 GORASP2 GOSR2 GOT1 GPAA1 GPATCH2 GPATCH8 GPBP1 GPC1 GPCPD1 GPD2 GPHN GPI GPN1 GPR176 GPR37 GPRC5C GPRIN3 GPX2 GRAMD1A GRB10 GRB2 GRB7 GRK5 GSAP GSE1 GSK3A GSK3B GSR GTF2A2 GTF2E2 GTF2I GTF3C4 GTPBP1 GULP1 GXYLT1 GYS1 H1-3 H2AC15 H2AC17 H2AC19 H2AC25 H2BC12 H3-3A H3C10 H3C12 H3C15 H3C2 H3C8 H4C12 H4C2 H4C5 H4C8 HACD3 HADHA HDAC9 HDGF HDIP1 HDLBP HEATR6 HECW1 HELZ HERC4 HERPUD1 HES7 HEXIM1 HEXIM2 HGD HHIPL2 HIF1A HILPDA HINT3 HIPK2 HJURP HKDC1 HLF HMG20A HMGA2 HMGCS1 HMGXB3 HMX1 HNRNPA0 HNRNPA2B1 HNRNPC HNRNPH1 HNRNPK HNRNPL HNRNPLL HNRNPR HNRNPU HNRNPUL1 HOMER1 HOOK3 HOXA3 HOXA5 HOXB6 HOXB7 HOXB9 HOXC11 HOXC13 HOXC4 HOXC9 HP1BP3 HPS3 HPSE2 HS6ST1 HSP90AA1 HSPA13 HSPA5 HSPA9 HSPD1 HTR1B HTR2B HTRA2 HUWE1 HYCC2 ICAM5 ICE2 ID1 ID2 ID3 ID4 IDH1 IDH3B IDH3G IER5 IER5L IFFO2 IFNAR2 IFNGR1 IFT43 IFT80 IGF1R IGF2 IGF2BP1 IGF2BP2 IGF2BP3 IGFBP1 IGFBP3 IGFBP4 IKBIP IKBKG IL12A IL6ST INF2 INHBA INHBB INSL4 INSM1 INSM2 INTS2 IQSEC1 IQSEC2 IREB2 IRF1 IRF2BP1 IRF2BP2 IRGQ IRS1 IRX5 ISG20L2 ITFG1 ITGA3 ITGA5 ITGA8 ITGB4 ITGB8 ITPA IWS1 JADE2 JDP2 JMJD6 JMY KANK4 KCMF1 KCNAB2 KCNG3 KCNH7 KCNH8 KCNJ16 KCNJ2 KCNK1 KCNK15 KCNK6 KCNMA1 KCNV1 KCTD1 KCTD11 KCTD3 KCTD6 KDELR1 KDM5B KHDC4 KIAA1549 KIF23 KIF26B KIF5A KIFC3 KIRREL1 KIRREL3 KISS1R KIT KITLG KLF3 KLF4 KLF5 KLF6 KLHDC2 KLHDC7A KLHL28 KLHL9 KPNA6 KPNA7 KRCC1 KRIT1 KRT18 KRT7 KRT8 KYNU L3HYPDH LAMA5 LAMB1 LAMB3 LAMC2 LAPTM4A LASP1 LATS1 LBR LCE3E LCN2 LEO1 LETM2 LFNG LGALS3BP LGALS8 LGMN LGR5 LHX4 LHX9 LIMA1 LIMCH1 LIMD1 LIN28B LIN7A LIPH LITAF LLPH LMAN2 LMNA LMO7 LMTK2 LNP1 LONP1 LONP2 LONRF3 LPAR1 LPAR5 LRATD1 LRBA LRFN3 LRIF1 LRP1 LRP1B LRP2 LRPPRC LRR1 LRRC27 LRRC41 LRRC58 LRRC59 LRRC8C LRRC8D LRRCC1 LSM14A LSR LTBR LUC7L2 LUC7L3 LURAP1L LYN LYPD1 LYRM1 LZTS2 M6PR MAD2L2 MAF MAFG MAGEF1 MAL MAL2 MALL MAML2 MAML3 MAN1A2 MANBAL MAP1B MAP2K2 MAP2K6 MAP3K10 MAP3K12 MAP3K3 MAP3K8 MAP3K9 MAP4K3 MAPK6 MAPRE2 MARCKS MAT2A MAT2B MATR3 MAVS MB MBD3 MBOAT1 MBP MBTD1 MBTPS2 MCCC2 MCL1 MCM5 MCRIP1 MCU MDM2 ME1 MED12L MED20 MEF2D MEGF11 MEGF8 MEGF9 MEMO1 MEOX2 METRN METTL3 METTL4 MFF MGAT1 MGME1 MGST3 MIA2 MICAL2 MICOS10 MID1 MID1IP1 MIDEAS MIDN MIER1 MIF4GD MITF MKNK2 MLLT10 MLLT3 MLPH MLXIP MMADHC MMD MMP15 MMP28 MNX1 MOB1A MOGS MORC4 MORF4L2 MPC2 MPP3 MPRIP MPZL1 MRM1 MRPL12 MRPL22 MRPL24 MRPL28 MRPL33 MRPL43 MRPL46 MRPL51 MRPL53 MRPS12 MRPS5 MRRF MSANTD3 MSL1 MSL2 MSN MST1R MSX2 MT1X MTAP MTERF4 MTFP1 MTG1 MTIF2 MTSS2 MTUS1 MUC1 MXD3 MXI1 MYADM MYBL2 MYBPC2 MYC MYEF2 MYH9 MYL12A MYL6 MYO18A MYO1E MYOCD N4BP2L2 NAA20 NAA30 NAA38 NAA50 NABP1 NACA NACC2 NALF1 NAMPT NANP NAP1L1 NAPB NARF NAV1 NAV2 NBEA NBN NBR1 NCBP1 NCEH1 NCKAP1 NCOA3 NCOA5 NCOA7 NCOR1 NDE1 NDEL1 NDRG1 NDUFAB1 NDUFB10 NDUFV2 NECAB1 NECTIN2 NEDD4 NEDD4L NEDD8 NEFL NEIL3 NEK6 NEK9 NEMF NET1 NEURL4 NF1 NFATC4 NFE2L1 NFE2L2 NFE2L3 NFIB NFKBIA NHERF1 NIBAN2 NINJ1 NKAIN3 NKX2-2 NKX2-8 NLE1 NME3 NOB1 NOL10 NOL3 NOL6 NOP56 NOP58 NOTO NOVA1 NPAS1 NPAS2 NPC2 NPM3 NPY NPY2R NQO1 NR0B1 NR1H3 NR2F1 NR2F2 NR2F6 NR3C1 NR4A2 NR4A3 NR5A2 NR6A1 NRG1 NRIP1 NRN1 NRSN2 NRXN3 NSD1 NSD3 NSMAF NSMCE1 NSUN2 NT5C2 NT5C3A NTN4 NTPCR NUAK1 NUCKS1 NUCLEOLIN NUDC NUDCD1 NUDCD2 NUDT19 NUDT6 NUFIP2 NUMB NUP35 NUP50 NUP85 NUPR1 NVL NXT1 OLIG1 ONECUT1 OPN3 OR4D1 ORAI3 ORC1 OSBPL9 OSER1 OSGIN1 OSGIN2 OSMR OSR2 OVOL2 P3H4 P4HB PA2G4 PABPC1 PABPC1L PABPN1 PACSIN2 PAK4 PALD1 PALM2AKAP2 PALS1 PANK3 PANX1 PAPLN PAPPA PARD3B PARD6B PARM1 PARP1 PARP8 PBX1 PCBD1 PCBP1 PCDH10 PCDH7 PCDH9 PCGF1 PCGF2 PCM1 PCMTD1 PCNP PCSK5 PDAP1 PDCD2L PDCD6 PDE4D PDE4DIP PDE7A PDE7B PDE8A PDF PDGFB PDK2 PDK4 PDLIM5 PDRG1 PDZD8 PDZRN4 PECR PELP1 PER1 PER2 PERP PES1 PEX13 PFKFB3 PFN1 PFN2 PGAP4 PGD PGGT1B PHACTR2 PHB2 PHETA1 PHF12 PHF21B PHF23 PHLDA1 PHLDB1 PHLDB2 PHYHIPL PHYKPL PIAS1 PIGF PIGS PIK3R1 PIM3 PIP4K2B PIR PITX1 PKD2L2 PKDCC PKM PLA2G4A PLAU PLCD3 PLCL2 PLD1 PLD6 PLEC PLEK2 PLEKHH2 PLEKHH3 PLIN2 PLK1 PLK2 PLPP3 PLPP6 PLS1 PM20D2 PMP22 PNKD PNMA2 PNN POF1B POFUT3 POLD1 POLR1A POLR3E PON3 POP4 POU3F3 PPARG PPARGC1A PPARGC1B PPAT PPIB PPIC PPM1B PPM1D PPM1G PPP1CB PPP1R12C PPP1R14A PPP1R15A PPP1R15B PPP1R21 PPP1R3B PPP1R9B PPP2CA PPP2R2B PPP2R3C PPP3R1 PPP4R1 PPP4R3B PPP6C PRADC1 PRAG1 PRC1 PRDM1 PRDM6 PRDX1 PRDX6 PREB PREPL PRKAA1 PRKAG2 PRKCA PRKCG PRKD2 PRMT1 PRMT2IP PRODH2 PRPF38B PRPF40A PRR12 PRR15 PRR19 PRRX1 PRRX2 PSD3 PSEN2 PSMA3 PSMA4 PSMA6 PSMA7 PSMB1 PSMB2 PSMB3 PSMC4 PSMC5 PSMD12 PSMD3 PSMD7 PSMD8 PSME1 PSME2 PSME3 PSME4 PSMF1 PSPH PTAR1 PTCH1 PTGES PTGES2 PTGES3 PTGR1 PTGS2 PTHLH PTK2 PTK2B PTMA PTP4A1 PTP4A2 PTPN12 PTPN14 PTPN4 PTPRD PTPRH PTPRQ PTRH2 PTTG1IP PTX3 PUDP PUF60 PUM1 PUM3 PXN PXYLP1 PYCR1 PYGB R3HDM4 RAB10 RAB11A RAB14 RAB1A RAB26 RAB27B RAB37 RAB4A RAB8B RABGAP1 RABGEF1 RABGGTB RAC1 RAD17 RAD23B RAD50 RAI14 RALA RALGAPA1 RALGAPA2 RANBP3 RAP2B RARA RASEF RASGRP1 RASL11A RASSF10 RASSF3 RASSF9 RBAK RBBP6 RBCK1 RBKS RBM12 RBM15 RBM17 RBM20 RBM26 RBM39 RBM47 RBPMS RCCD1 RCOR1 RDH10 RDX RET RETSAT RFFL RFK RFX2 RFX3 RFX7 RGL3 RGMB RGS10 RGS17 RGS2 RGS20 RGS3 RHEB RHOBTB1 RHOU RHOV RHPN2 RIC1 RIN3 RIOX2 RMDN2 RMP64 RNASEK RND1 RND3 RNF103 RNF111 RNF139 RNF145 RNF150 RNF157 RNF19A RNF2 RNF213 RNF4 RNF43 ROCK2 RPF2 RPH3AL RPL13 RPL13A RPL18 RPL19 RPL22L1 RPL23A RPL24 RPL26 RPL31 RPL36A RPL36AL RPL37A RPL38 RPL39 RPL41 RPL7 RPL8 RPL9 RPLP1 RPN2 RPP25 RPP38 RPS10 RPS11 RPS12 RPS16 RPS19 RPS21 RPS27L RPS29 RPS4X RPS5 RPS6 RPS6KA3 RPS9 RPSA RRAGA RRAS RRM2 RRS1 RSBN1L RSL24D1 RSPO2 RSPO3 RTKN2 RTN4 RTTN RUSC1 S100A16 S100P SACK1D SACK1E SACK1G SACM1L SACS SAE1 SAMD4A SAMD4B SAMD5 SAMD9 SAR1A SBNO2 SCAF1 SCAND1 SCFD1 SCFD2 SCN9A SCNN1A SDAD1 SDC1 SDHAF1 SDR16C5 SEC11A SEC13 SEC23B SEC61A1 SEC63 SECTM1 SELENOI SELENOT SELENOV SEMA3A SEMA3C SEMA6A SEPHS2 SERBP1 SERINC5 SERP1 SERPINB1 SERTAD1 SERTAD2 SERTAD3 SF3B1 SF3B5 SF3B6 SFMBT2 SFT2D2 SFXN5 SGK1 SGK2 SGPP2 SH2D4A SH3BP4 SH3KBP1 SHBG SHC1 SHISA3 SHISAL2B SHOC2 SIRT2 SIX1 SIX4 SKA2 SKIDA1 SLC11A2 SLC12A4 SLC16A2 SLC16A3 SLC16A5 SLC1A4 SLC1A5 SLC22A5 SLC23A1 SLC23A2 SLC25A10 SLC25A3 SLC25A38 SLC27A2 SLC29A4 SLC2A13 SLC2A4 SLC30A5 SLC33A1 SLC35B4 SLC35F6 SLC38A10 SLC39A10 SLC39A6 SLC40A1 SLC4A1AP SLC6A6 SLC7A11 SLC7A2 SLC8A2 SLC9A8 SLFN11 SLK SLN SLPI SLTM SMAD2 SMAD3 SMAD6 SMARCD2 SMC6 SMCHD1 SMG5 SMG7 SMIM14 SMOC1 SMOX SNAI2 SNAP47 SNAPC1 SNAPC5 SND1 SNRPA1 SNRPB SNRPD2 SNRPG SNTB1 SNX11 SNX13 SNX27 SNX5 SOAT1 SOCS2 SOCS3 SOS1 SOS2 SOX13 SOX2 SOX21 SP3 SP9 SPAG9 SPART SPATA6L SPINT2 SPPL2A SPRED2 SPRY1 SPSB1 SPTLC3 SPTSSA SQLE SQSTM1 SRC SREBF1 SRGAP1 SRGN SRI SRP54 SRP9 SRPK2 SRRM1 SRSF1 SRSF7 SRXN1 SSBP3 SSBP4 ST3GAL1 ST3GAL6 ST6GALNAC1 ST8SIA4 STAG1 STAM2 STAT1 STAT3 STAT6 STAU1 STC2 STEAP1 STEAP2 STK24 STK35 STK38L STK40 STMP1 STOM STT3B STX6 SUCLG1 SUCLG2 SUMO1 SUN1 SUPT5H SUSD2 SUV39H2 SVEP1 SYBU SYMPK SYNGR2 SYNPO SYT13 TACC1 TADA1 TAF15 TAFA2 TAFA5 TAGLN2 TARS3 TBC1D2 TBC1D20 TBC1D31 TBC1D5 TBC1D8 TBCA TBCB TBL1XR1 TBR1 TBXAS1 TBXT TC2N TCEA1 TCEAL1 TCERG1 TCF7L2 TCIM TDP2 TEAD2 TENT5A TEX10 TFAP2A TFAP2C TFDP2 TFPI TGFA TGFB1 TGFB2 TGFBR1 TGFBR2 TGFBR3 TGIF1 TGOLN2 TGS1 THAP10 THAP5 THAP9 THRA THSD7A THUMPD2 TIA1 TIAL1 TICRR TIGD2 TIMCC TIPARP TKT TLCD1 TLCD2 TLE1 TLE3 TM4SF1 TM4SF18 TM4SF19 TM4SF20 TM4SF4 TM6SF1 TM9SF1 TM9SF4 TMC5 TMCC1 TMED10 TMED3 TMEM100 TMEM106B TMEM127 TMEM140 TMEM145 TMEM147 TMEM196 TMEM200B TMEM214 TMEM243 TMEM41B TMEM60 TMEM70 TMEM88 TMEM92 TMEM97 TMOD3 TNFAIP2 TNFRSF10A TNFRSF10B TNFRSF1A TNFRSF21 TNFSF10 TNIP1 TNKS TNPO1 TNRC18 TNS2 TNS3 TNS4 TOB1 TOB2 TOM1L1 TOMM5 TOP2A TOP3A TOPORS TOX3 TP53RK TPD52L2 TPM1 TPM2 TPR TPRA1 TPX2 TRA2A TRA2B TRAF4 TRAM1 TRAPPC6B TRIB1 TRIB3 TRIM25 TRIM37 TRIM52 TRIM59 TRIM8 TRIM9 TRIOBP TRIP12 TRNP1 TRPM7 TSC22D1 TSC22D2 TSN TSNAX TSPAN15 TSPAN2 TSPAN3 TSR1 TSSK6 TST TTC7A TTI1 TTI2 TTLL12 TUBG1 TUFT1 TXN TXNDC15 TXNDC17 UBA2 UBALD1 UBAP2 UBB UBE2D3 UBE2E1 UBE2G1 UBE2G2 UBE2H UBE2M UBE2O UBE2S UBLCP1 UBQLN4 UBR5 UBTF UBXN4 UCHL1 UCKL1 UGCG UGDH UGP2 UHMK1 ULK2 UNC13A UNC45A UNC5D UNK UPF2 UQCRFS1 UQCRQ USF2 USH1C USP1 USP15 USP24 USP25 USP3 USP32 USP36 USP43 USP9X USPL1 UTP6 VASP VAT1 VAV3 VAX2 VEGFC VEZF1 VEZT VIM VIPAS39 VLDLR VRK2 VSIR VSTM4 VWA1 WARS1 WASL WDHD1 WDR12 WDR43 WDR59 WDR5B WDR86 WNK1 WNT9A WRAP53 WSB1 WWC1 WWTR1 XBP1 XPO1 XPOT XRCC3 YLPM1 YWHAE YWHAQ YWHAZ ZBED11 ZBTB10 ZBTB25 ZBTB45 ZBTB5 ZBTB7A ZBTB7B ZC3H4 ZC3HAV1 ZCCHC2 ZFAND5 ZFAND6 ZFC3H1 ZFHX3 ZFP3 ZFP30 ZFP36L1 ZFP36L2 ZFP82 ZMAT3 ZMYND11 ZMYND8 ZNF12 ZNF146 ZNF181 ZNF2 ZNF217 ZNF224 ZNF233 ZNF251 ZNF260 ZNF263 ZNF281 ZNF282 ZNF284 ZNF3 ZNF331 ZNF337 ZNF394 ZNF416 ZNF462 ZNF507 ZNF512 ZNF513 ZNF526 ZNF543 ZNF544 ZNF546 ZNF550 ZNF566 ZNF592 ZNF606 ZNF655 ZNF671 ZNF692 ZNF7 ZNF703 ZNF75A ZNF770 ZNF780A ZNF780B ZNF782 ZNF792 ZNRF3 ZXDC ZZEF1
Column: pone.0064954.s009.xls-DHMGs_list-Lists_of_DHMGs_during_EMT
Caption: in good accordance with the results from DHMGs during EMT upon stimulation with TGF-β1 (**Dataset S2**)  DHMGs during EMT and KEGG Pathway Enrichment Analysis. The file contains the lists of DHMGs during EMT including H3K4me3, H3K9ac, H3K9me3 and H3K27me3, and KEGG Pathway Enrichment Analysis of these DHMGs.(XLS)  Click here for additional data file

Genes (1832): ABCB6 ABCC1 ABCC2 ABCC3 ABHD17C ABHD2 ABHD4 ABL2 ABLIM1 ABR ABTB2 ACAP3 ACHE ACKR3 ACLY ACP6 ACSS1 ACTB ACTBL2 ACTN1 ACTR6 ACY1 ADAM12 ADAM17 ADAM19 ADAMTS12 ADAMTS15 ADAMTSL5 ADGRG1 ADGRG6 ADGRL2 ADIPOR1 ADM ADORA2B ADSS1 AFAP1L2 AGAP1 AGPAT5 AGR2 AGTPBP1 AGTRAP AHCYL1 AIFM2 AJUBA AKAP12 AKR1B10 AKR1B15 AKR1C1 AKR1C2 AKR1C3 AKR1C4 AKT3 ALCAM ALDH1A1 ALDH2 ALDH3A1 ALDH3A2 ALDH3B1 ALDOA ALKBH8 ALOX5AP AMBP AMD1 AMIGO2 AMPD3 AMT AMTN ANG ANGPT1 ANGPTL4 ANK3 ANKLE2 ANKMY2 ANKRD12 ANKRD13B ANKRD18B ANKRD2 ANKRD28 ANKRD33B ANKUB1 ANLN ANO5 ANP32A ANP32E ANTXR1 ANXA1 ANXA2 ANXA2R AP2B1 AP4S1 APBB2 APOC1 APOLD1 AR ARAP1 ARFGAP1 ARHGAP30 ARHGDIA ARHGEF17 ARHGEF18 ARHGEF2 ARHGEF28 ARHGEF40 ARID1A ARID5B ARL15 ARL4C ARLN ARMC5 ARMC7 ARPP19 ARRB1 ARSB ART4 ARX ASAP2 ASB5 ASF1A ASPH ASPM ATF1 ATF3 ATF6 ATF7 ATG16L2 ATG7 ATL2 ATN1 ATOH8 ATOSA ATOSB ATP1B1 ATP2A2 ATP2A3 ATP5F1A ATP6V0A1 ATPSCKMT ATXN1 ATXN10 ATXN2 AUTS2 AVPI1 AXL B3GNT3 B4GALNT1 B4GALT1 BAG1 BAG2 BAHCC1 BAHD1 BAIAP2L1 BAIAP2L2 BAZ2A BAZ2B BBS10 BBX BCAP29 BCAP31 BCAR3 BCAS3 BCAT1 BCL2A1 BCL2L12 BCL2L13 BCL6 BCL7A BCO1 BDNF BEGAIN BEND3 BEST1 BEST3 BHLHE40 BICC1 BICD1 BIRC2 BIRC3 BIRC7 BLCAP BLOC1S2 BLVRB BMAL2 BMERB1 BMP1 BMP4 BMPR1B BMPR2 BNC1 BNC2 BNIP3 BRD1 BRD4 BRWD3 BSG BTBD2 BTN3A3 BTRC C11orf91 C12orf75 C1QTNF1 C1QTNF6 C1orf174 C1orf21 C22orf15 C2CD2 C3orf52 C5 C6orf141 CA11 CA12 CA2 CABLES1 CABLES2 CACUL1 CALD1 CALM2 CAMK2D CAMK2N1 CAPN2 CAPRIN1 CAPRIN2 CARD19 CASP9 CATIP CAV1 CAV2 CAVIN2 CBLN3 CBR1 CBR3 CBX4 CBX5 CBX6 CCBE1 CCDC163 CCDC33 CCDC50 CCDC78 CCDC80 CCDC85B CCDC9B CCER1 CCL2 CCL20 CCN1 CCN2 CCND3 CCNE2 CCNJL CCNP CD14 CD151 CD160 CD38 CD44 CD59 CDA CDC123 CDC25A CDC25B CDC42BPA CDC42BPG CDC42SE2 CDC6 CDC7 CDCA7 CDCA7L CDCP1 CDH1 CDH11 CDH19 CDH2 CDH4 CDK13 CDK17 CDK6 CDKN1A CDKN1B CDKN2C CDKN3 CDT1 CEACAM1 CEBPB CEBPD CEBPG CELA3B CELSR3 CENPB CENPV CEP164 CEP170 CFD CFH CFLAR CGB1 CGB5 CGB8 CHAD CHCHD10 CHCHD4 CHD2 CHPF CHRNA3 CHST11 CHST3 CHTF8 CITED2 CITED4 CKAP2 CKB CKS2 CLCF1 CLCN3 CLDN1 CLDN14 CLDN16 CLDN4 CLDN7 CLEC2B CLGN CLIP4 CLSTN1 CLTCL1 CMAS CMIP CMTM3 CNIH4 CNKSR3 CNNM1 CNOT12 CNOT4 CNTN1 COA6 COL13A1 COL1A1 COL22A1 COL27A1 COL4A1 COL5A1 COL5A2 COL7A1 COMMD7 COMT COMTD1 COP1 COPS5 COQ8A COQ8B CORO1C CORO2B COX14 COX20 CP CPEB3 CPEB4 CPLX2 CPOX CPS1 CRACR2B CRCT1 CREB5 CRELD1 CRH CRIP1 CRIP3 CRLS1 CROCC CRTAP CRY1 CRYBG2 CSF1 CSF2 CSGALNACT1 CSNK1E CSRNP1 CSRNP3 CSRP1 CTBP2 CTDSP2 CTH CTIF CTNNA1 CTNNA3 CTNNB1 CTNND1 CTPS1 CTSB CTSD CTSS CUEDC1 CUL3 CUX1 CXADR CXCL2 CXCL5 CXXC5 CYBA CYC1 CYFIP1 CYP1A1 CYP1B1 CYP24A1 CYP26A1 CYP26B1 CYP2R1 CYP2S1 CYP4F11 CYP4F3 DAB2 DACT1 DALRD3 DAPK1 DAPK3 DBNDD2 DBP DCAF12 DCBLD2 DDAH1 DDB2 DDI2 DDIT4 DDN DDX6 DEPDC1 DEPP1 DERA DGKD DGKH DGLUCY DHFR2 DHRS2 DHRS3 DIAPH2 DICER1 DIS3L DIXDC1 DNAH11 DNAI4 DNAJB1 DNAJB2 DNAJB4 DNAJC10 DNAJC12 DNAJC5 DNAJC5B DNMBP DNMT3B DOCK4 DOCK5 DOK1 DOK7 DOT1L DPP7 DPYSL2 DPYSL3 DRC10 DRC8 DSTN DTL DUSP1 DUSP10 DUSP19 DUSP4 DUSP5 DUSP6 DUSP8 DYNC1H1 DYNLT4 E2F1 EBF1 ECE1 EDN2 EEF2 EEF2K EEIG1 EFHD2 EFNA5 EFNB1 EGFR EGR2 EGR3 EHF EID3 EIF3M EIF4G1 EIF5 ELANE ELF3 ELK3 ELL ELMO1 ENKUR ENTPD7 EPB41 EPB41L1 EPHB2 EPHX1 EPS8L2 ERBB3 ERBIN ERLIN1 ERRFI1 ESAM ESRRA ETAA1 ETFA ETNK1 ETS1 ETS2 ETV2 EVA1A EVA1C EVC2 EXOC3L4 EXT1 EXTL2 EYA4 F2 F2RL1 F2RL2 F3 FA2H FAAP20 FABP5 FADD FADS2 FAM120A FAM120C FAM131A FAM135A FAM149A FAM151B FAM161A FAM168A FAM174B FAM178B FAM20B FAM20C FAM219A FAM3A FAM43A FAP FASN FASTK FASTKD5 FAT4 FBLIM1 FBXL18 FCGBP FCHSD2 FCRLA FCRLB FDFT1 FDXR FERMT2 FGA FGD6 FGF1 FGF11 FGFR1 FGFRL1 FHIP2A FHOD3 FILIP1 FKBP5 FLNB FLNC FLOT2 FLRT2 FMN1 FMNL1 FN1 FOS FOSB FOSL2 FOXA2 FOXK1 FOXL1 FOXL2 FOXN1 FOXO1 FOXP1 FOXS1 FRAS1 FRAT2 FRK FSBP FST FSTL1 FSTL3 FTH1 FTL FURIN FUT1 FXYD1 FZD1 FZD2 FZR1 G6PD GABARAPL2 GADD45A GADD45B GAL GALM GALNT14 GALNT18 GALNT2 GAPDH GAREM1 GART GAS6 GATA2 GATA4 GBE1 GBP2 GCFC2 GCLC GCLM GCNT2 GDE1 GDF15 GFI1 GFOD1 GFPT1 GGN GIPR GJA1 GJD3 GKN1 GLA GLI1 GLIPR1 GLIS3 GLS GLUL GLYCTK GNAI1 GNAL GNAQ GNPDA1 GOLGA3 GOSR2 GOT2 GPATCH1 GPBP1L1 GPC1 GPC6 GPCPD1 GPD2 GPR108 GPR132 GPR161 GPR17 GPR20 GPRASP2 GPRC5A GPRC5C GPRIN2 GPRIN3 GPX2 GRB10 GRB2 GRB7 GREM1 GSDMD GSE1 GSK3A GSN GSR GTF3A GULP1 H1-2 H1-3 H1-4 H2AC14 H2AC15 H2AC16 H2AC17 H2AX H2BC11 H2BC13 H2BC18 H2BC3 H3C11 H3C2 H3C8 H4C2 H4C8 HADHA HBQ1 HDGF HEMK2 HES7 HGD HHIPL2 HIBADH HIF1A HINT1 HIPK3 HIVEP2 HKDC1 HM13 HMGA1 HMGA2 HMOX1 HNF1A HNF1B HNRNPA0 HNRNPF HNRNPK HOOK2 HOXA10 HOXA7 HOXB2 HOXB6 HOXB7 HOXC4 HOXC5 HOXC6 HOXD11 HPCAL1 HPSE HR HRCT1 HRH1 HS3ST3B1 HSD17B11 HSD17B14 HSP90AB1 HSPA4L HSPA5 HSPB1 HSPB3 HSPD1 HSPG2 HTR1D HTR2B HUWE1 HYAL1 HYAL4 ICAM5 ID1 ID2 ID3 IDE IDH1 IER5L IFFO2 IFIT2 IGF2 IGF2BP1 IGFBP1 IGFBP3 IGFBP4 IGFN1 IKBKE IKBKG IL11 IL15 IL18 IL1A IL24 IL27 IL32 IL4R IL6R IL7 ILF2 IMPA2 INAVA INF2 INHBB INKA2 INPP5F INSYN1 INSYN2B INTS13 IPMK IQGAP3 IRAK2 IRF2BP2 IRF2BPL ISG20 ITFG1 ITGA2 ITGA3 ITGAE ITGAV ITGB1 ITGB4 ITPRID2 IVL JADE2 JAG1 JAK1 JARID2 JCAD JMJD1C JMY JUN JUNB JUP KANK4 KANSL3 KAT6B KAZALD1 KCNAB2 KCNH8 KCNJ15 KCNJ18 KCNJ3 KCNJ4 KCNK3 KCNK9 KCNMA1 KCNN4 KCNT2 KCNV1 KCTD1 KCTD20 KCTD9 KDM2B KDM5B KDM6B KDM7A KIAA0319 KIAA0930 KIF11 KIF16B KIF21A KIF26B KIFC3 KIRREL3 KITLG KLF10 KLF12 KLF5 KLF6 KLF7 KLHDC7A KLHDC7B KLHL24 KLHL28 KLHL36 KLHL4 KLHL5 KLK10 KRT3 KRT6A KRT7 KRT79 KRT8 KRT80 KSR1 KYNU LACTB2 LAMA5 LAMB1 LAMB3 LAMC2 LAMC3 LAPTM5 LARP4 LARP6 LASP1 LBH LCE3A LCE3B LCE3D LCE3E LCE5A LCN12 LCN2 LDLR LDLRAD4 LENEP LFNG LGALS1 LGALS8 LGR4 LHFPL6 LHX1 LHX4 LHX8 LIF LIMA1 LIMCH1 LIMD1 LIMD2 LIMK2 LIN28B LIPH LITAF LLPH LMNA LMNTD2 LMO7 LMTK2 LONP1 LONRF3 LOXL2 LPAR5 LRCH1 LRP10 LRP3 LRP4 LRP5 LRP8 LRRC27 LRRC41 LRRK2 LSS LTBP2 LTBP3 LTBP4 LUZP1 LY75 LY75-CD302 LYPD1 LYSMD2 LZTS2 MACROD1 MAF MAFG MAGI3 MAML3 MAN1A2 MAN2A1 MANSC1 MAP2K3 MAP3K10 MAP3K12 MAP4K3 MAP4K4 MAP4K5 MAP7 MAPK12 MAPK6 MAPK8IP3 MAPRE2 MAPRE3 MARCKS MAT2B MATCAP1 MB21D2 MBD3 MBLAC2 MBOAT2 MCL1 MCM2 MCM5 MCRIP1 MCRIP2 MCU MDGA1 ME1 MED15 MED6 MEGF11 MEIOB MEIS3 MESP1 MFAP4 MFF MFGE8 MGST1 MGST2 MIA2 MICAL2 MICU1 MID1 MID1IP1 MIDEAS MITF MIX23 MKKS MKLN1 MLPH MLXIP MMP28 MNT MOB3B MOCOS MORC3 MPC1 MPC2 MPPE1 MPRIP MRC2 MREG MRGBP MROH1 MRPL15 MRPS23 MRPS30 MSANTD3 MT1F MT1X MT2A MTA1 MTAP MTCL2 MTCL3 MTDH MTFR1 MTMR4 MTPAP MTSS2 MTUS1 MUC1 MUC12 MUC2 MUC5B MXI1 MYADM MYBPH MYC MYCBP2 MYCL MYCN MYEOV MYH10 MYH9 MYL12B MYLIP MYO10 MYO1B MYOCD MYOM3 MYRF N4BP2 N4BP2L1 NAA20 NAB2 NABP1 NADK NAF1 NALCN NAMPT NAP1L1 NAV1 NAV2 NBR1 NCK1 NCOA2 NCOA7 NCR3LG1 NDRG1 NDRG2 NDUFS8 NDUFV2 NECTIN4 NEDD4 NEDD9 NEIL3 NEK6 NEK7 NEURL3 NFE2 NFE2L1 NFE2L2 NFIA NFKBID NFKBIZ NFU1 NGEF NGF NHERF2 NHS NHSL2 NIBAN1 NICN1 NIPAL4 NKD1 NKX2-5 NLRP6 NME7 NNMT NOCT NOL6 NOSTRIN NPAS2 NPBWR1 NPDC1 NPTN NPTX1 NR0B1 NR1D1 NR1H3 NR2F1 NR2F2 NR4A2 NR4A3 NRARP NRCAM NRG1 NRG2 NRIP1 NRP1 NSD3 NT5C2 NT5C3A NT5E NTF4 NTN4 NTRK1 NUAK1 NUDT18 NUDT19 NUDT6 NUMBL NUP210 NUPR1 OAS1 OAZ1 OCIAD2 ODC1 OGA OPA3 OPN3 ORC1 ORMDL3 OSGIN1 OSGIN2 OSMR OVOL2 P2RY2 P2RY6 P3H3 P4HA3 P4HTM PAAF1 PABPC1L PACS1 PAGR1 PAK4 PALD1 PALLD PALM2AKAP2 PANK1 PAPLN PAPPA PARD3B PATZ1 PBX1 PBX3 PC PCDH1 PCDHAC1 PCED1B PCLAF PCLO PCOLCE2 PDCD1LG2 PDE10A PDE11A PDE1C PDE3A PDE4B PDE4D PDE7A PDE8A PDGFB PDGFC PDK4 PDLIM2 PDLIM5 PDLIM7 PDZK1 PEA15 PEAR1 PEBP1 PECR PER2 PFKFB3 PFKP PFN2 PGD PGM2 PGPEP1 PGRMC2 PGS1 PHACTR2 PHC2 PHETA1 PHF11 PHF12 PHF21A PHF23 PHKA1 PHLDA1 PHLDB2 PICALM PIEZO1 PIK3IP1 PIKFYVE PIM3 PIP PIP5KL1 PITPNC1 PITX1 PKD2L2 PKDCC PKN1 PKP3 PLA2G4A PLA2G4C PLA2G6 PLAAT3 PLAC8 PLAU PLCD1 PLCD3 PLCXD2 PLD1 PLD6 PLEC PLEK2 PLEKHA7 PLEKHG5 PLEKHG6 PLK1 PLK2 PLOD2 PLPP3 PLPPR3 PLS1 PLSCR1 PLXNB2 PM20D2 PMEL PMEPA1 PMP22 PNPLA7 PODXL POF1B POLR3B POLRMT POPDC3 PPARG PPFIBP2 PPIF PPP1CC PPP1R13L PPP1R14C PPP1R15A PPP1R15B PPP2R1B PPP2R2A PPP4R3A PPP4R3B PRC1 PRDM1 PRDM8 PRDX1 PREB PRICKLE2 PRKAG1 PRKCG PRMT3 PRR5 PRR7 PRRX2 PRSS23 PRSS56 PRTG PSCA PSD PSG4 PSMD11 PSMD2 PTCH1 PTGES PTGR1 PTGR3 PTGS2 PTHLH PTMA PTMS PTP4A1 PTP4A2 PTPDC1 PTPRF PTPRH PVALEF PVR PWWP2B PXDC1 PXDN PXN PYCARD R3HDML RAB10 RAB11FIP2 RAB17 RAB20 RAB26 RAB32 RAB33A RAB35 RAB37 RAB5A RAB5IF RABGGTB RAC2 RAC3 RAD17 RAD54B RAET1E RAI1 RAI14 RAPGEF1 RAPGEF5 RARA RARB RASA3 RASAL1 RASEF RASGRF2 RASGRP1 RASGRP2 RASGRP3 RASSF3 RASSF9 RBBP6 RBL2 RBM27 RBM33 RBM47 RBMS2 RBPMS RCAN1 RCC1 RCC2 RCCD1 RCOR2 RDX RET RFFL RFX3 RFX7 RGMB RGS3 RHCG RHEB RHOB RHOBTB1 RHOC RHOF RHOU RICTOR RIN2 RIN3 RINL RIPK4 RIPOR1 RIPOR3 RMDN2 RNASEH2B RND1 RND3 RNF103 RNF145 RNF19A RNF19B RNF213 RNF220 ROBO4 RORC RPH3AL RPL13 RPL13A RPL14 RPL18A RPL22L1 RPL23A RPL26 RPL5 RPL7 RPLP0 RPRD2 RPS12 RPS15A RPS16 RPS4X RPS6KA1 RPS6KA4 RPS8 RPS9 RRAD RRM2 RSPO3 RTN4 RTN4RL2 RUNX1 RUSC2 RXFP4 S100A10 S100A11 S100A16 S100A2 S100A6 S100P S100PBP S1PR5 SACK1E SACK1G SAMD4A SART3 SAT1 SBNO2 SCARA3 SCIN SCN9A SCNN1A SCOC SDC4 SDCBP2 SDF2L1 SEC14L2 SEC16A SECISBP2 SECTM1 SEMA3A SEMA3C SEMA7A SEPHS1 SERPINB1 SERPINE1 SERPINE2 SERPINF1 SET SETBP1 SEZ6L2 SFN SFT2D2 SFT2D3 SFXN4 SGCA SGK2 SH2B2 SH2D4A SH2D5 SH2D6 SH3BP2 SH3BP5L SH3GLB1 SH3KBP1 SH3RF1 SHANK1 SHC1 SHQ1 SHTN1 SIAH1 SIDT1 SIN3A SIRPA SIX4 SIX5 SKIDA1 SKIL SKP1 SLC12A7 SLC16A3 SLC16A5 SLC16A6 SLC16A7 SLC16A9 SLC18B1 SLC19A1 SLC19A2 SLC1A4 SLC1A5 SLC20A2 SLC22A3 SLC22A4 SLC22A5 SLC23A1 SLC25A10 SLC25A22 SLC25A38 SLC25A42 SLC25A45 SLC26A1 SLC26A2 SLC27A2 SLC29A1 SLC29A2 SLC2A11 SLC2A13 SLC2A4 SLC30A3 SLC35D4 SLC35F2 SLC38A1 SLC41A2 SLC43A1 SLC45A4 SLC48A1 SLC49A3 SLC4A2 SLC4A7 SLC5A11 SLC67A1 SLC6A15 SLC6A6 SLC75A1 SLC7A1 SLC7A11 SLC7A5 SLC7A7 SLC9A8 SLC9B2 SLCO4A1 SLIT3 SLN SLPI SLTM SMAD2 SMAD3 SMAD6 SMAD7 SMARCC2 SMARCD1 SMARCD3 SMG9 SMIM7 SMO SMOC1 SMTN SMURF2 SNAI2 SNAP25 SNAPC3 SNTB1 SOCS2 SOCS5 SORBS3 SOS1 SOS2 SOX4 SOX7 SP140L SP9 SPATA2 SPATA22 SPATS2L SPDL1 SPECC1 SPHK1 SPMIP3 SPOCK1 SPR SPRED2 SPRY1 SPRY2 SPSB1 SPTBN1 SPTLC2 SPTSSB SPX SQSTM1 SRC SREBF1 SRGN SRM SRP54 SRPK1 SRSF7 SRXN1 SSBP3 SSH1 SSH3 SSR3 ST13 ST3GAL1 ST6GAL2 ST6GALNAC1 ST6GALNAC2 ST6GALNAC4 ST8SIA4 STAG1 STAG2 STARD13 STC2 STK17A STK3 STK32B STOM STPG1 STRA6 STX16 STX1A STXBP5 SUCNR1 SULT1A1 SUMF2 SUSD1 SYNCRIP SYNDIG1 SYNPO SYT13 SYT6 SYTL1 SYTL2 TAB2 TAF15 TAF1D TAF5L TAFA5 TAGLN TAGLN2 TALDO1 TAOK3 TAS2R14 TBC1D1 TBC1D14 TBC1D9 TBX1 TBX3 TC2N TCEA1 TCEAL1 TCF21 TCIM TCP11L1 TDP2 TESC TFAP2C TFAP4 TFDP2 TFPI TGFB1I1 TGFB2 TGFBI TGFBR1 TGIF1 TGM2 THAP5 THAP9 THBD THBS1 THSD7A TIMM22 TK2 TKT TLCD2 TLE2 TLK1 TLL1 TM2D2 TM4SF1 TM4SF18 TM4SF20 TM4SF4 TM7SF2 TMED5 TMEM106B TMEM131L TMEM132A TMEM147 TMEM156 TMEM165 TMEM185A TMEM190 TMEM205 TMEM259 TMEM63C TMEM87A TNC TNFAIP2 TNFAIP6 TNFAIP8 TNFRSF12A TNFRSF1A TNFSF15 TNIP1 TNK2 TNPO1 TNRC18 TNS1 TNS2 TNS3 TNS4 TOB1 TOB2 TOP2A TOR3A TOX3 TP63 TPM1 TPM2 TPRA1 TRABD2A TRABD2B TRAF1 TRAF3IP2 TRAF4 TRAM1 TRAPPC1 TRAPPC3 TRIB1 TRIB2 TRIB3 TRIM2 TRIM25 TRIM54 TRIM55 TRIM6 TRIM7 TRIM9 TRIO TRMT11 TSC22D2 TSC22D3 TSHZ3 TSKU TSPAN14 TSPAN2 TSPAN4 TSPAN7 TTC9B TTLL3 TTYH3 TUBA1A TUBA4B TUBB4A TUFT1 TWIST2 TXN TXNRD1 TYSND1 UACA UBASH3B UBE2Q1 UBE2R2 UBE2V1 UCHL1 UCK2 UGCG UGDH UGT1A6 UGT1A9 ULK2 UNKL UQCC3 URB1 USP2 USP31 USP36 USP53 UTY VAMP2 VASN VAV2 VAV3 VCAN VCPIP1 VDAC1 VDAC3 VGLL3 VGLL4 VPS54 VSTM4 VTN VWA5B2 WFDC2 WNK1 WNT5A WNT5B WNT6 WNT7A WNT7B WNT9A WWC1 WWP1 XBP1 XYLT1 YBX2 YES1 YOD1 YPEL2 ZBED5 ZBTB35 ZBTB38 ZBTB47 ZBTB7B ZC2HC1C ZC3H12D ZC3HAV1 ZC3HAV1L ZCCHC2 ZFAND5 ZFHX3 ZFP36 ZFP36L1 ZFP36L2 ZFX ZFYVE1 ZHX2 ZIC2 ZIC5 ZKSCAN8 ZMAT3 ZMYND8 ZNF114 ZNF195 ZNF212 ZNF219 ZNF267 ZNF276 ZNF284 ZNF292 ZNF319 ZNF34 ZNF341 ZNF462 ZNF467 ZNF48 ZNF484 ZNF516 ZNF529 ZNF569 ZNF580 ZNF613 ZNF618 ZNF655 ZNF668 ZNF697 ZNF703 ZNF746 ZNF771
Column: pone.0064954.s009.xls-DHMGs_list-Unnamed_3

Paper: PMC3669213 (part 2 of 3)
